Paper: PMC4198141
Gene lists read by software from the paper's tables and supplementary files (Rummagene). Names were converted to human gene symbols, whatever the organism studied; row order is not kept.

Column: pone.0109741.pdf-0-Unnamed_0
Genes (8): DNMT1, DPP4, ERCC1, NANOG, SOX2, TOP2A, TOP2B, TYMS
